Paper: PMC11499073
Source: Rummagene, which extracts columns of genes from supplementary tables. Genes are given as human symbols even where the study used another organism, and not in the table's order.

Column: CNR2-7-e70000-s007.xlsx-Sheet1-Symbol
Genes (212): AMBRA1 APOL1 ARNT ARSA ARSB ATF4 ATF6 ATG10 ATG101 ATG12 ATG13 ATG14 ATG16L1 ATG16L2 ATG2A ATG2B ATG3 ATG4A ATG4B ATG4C ATG4D ATG5 ATG7 ATG9A ATG9B ATIC BAG1 BAG3 BAK1 BAX BCL2 BCL2L1 BECN1 BID BIRC5 BIRC6 BNIP1 BNIP3 BNIP3L CALCOCO2 CAMKK2 CANX CAPN1 CAPN10 CAPN2 CAPNS1 CASP1 CASP3 CASP4 CASP8 CCL2 CCR2 CD46 CDKN1A CDKN1B CDKN2A CFLAR CHMP2B CHMP4B CLN3 CTSB CTSD CTSL CX3CL1 CXCR4 DAPK1 DAPK2 DDIT3 DIRAS3 DLC1 DNAJB1 DNAJB9 DRAM1 EDEM1 EEF2 EEF2K EGFR EIF2AK2 EIF2AK3 EIF2S1 EIF4EBP1 EIF4G1 ERBB2 ERN1 ERO1A FADD FAS FKBP1A FKBP1B FOS FOXO1 FOXO3 GAA GABARAP GABARAPL1 GABARAPL2 GAPDH GNAI3 GOPC GRID1 GRID2 HDAC1 HDAC6 HGS HIF1A HSP90AB1 HSPA5 HSPA8 HSPB8 IFNG IKBKB IKBKE IL24 IRGM ITGA3 ITGA6 ITGB1 ITGB4 ITPR1 KIF5B KLHL24 LAMP1 LAMP2 MAP1LC3A MAP1LC3B MAP1LC3C MAP2K7 MAPK1 MAPK3 MAPK8 MAPK8IP1 MAPK9 MBTPS2 MLST8 MTMR14 MTOR MYC NAF1 NAMPT NBR1 NCKAP1 NFE2L2 NFKB1 NKX2-3 NLRC4 NPC1 NRG1 NRG2 NRG3 P4HB PARP1 PEA15 PELP1 PEX14 PEX3 PIK3C3 PIK3R4 PINK1 PPP1R15A PRKAB1 PRKAR1A PRKCD PRKCQ PRKN PTEN PTK6 RAB11A RAB1A RAB24 RAB33B RAB5A RAB7A RAC1 RACK1 RAF1 RB1 RB1CC1 RELA RGS19 RHEB RPS6KB1 RPTOR RUBCN SAR1A SERPINA1 SESN2 SH3GLB1 SIRT1 SIRT2 SPHK1 SPNS1 SQSTM1 ST13 STK11 SUPT20H TBK1 TM9SF1 TMEM74 TNFSF10 TP53 TP53INP2 TP63 TP73 TSC1 TSC2 TUSC1 ULK1 ULK2 ULK3 USP10 UVRAG VMP1

Column: CNR2-7-e70000-s001.xlsx-Sheet1-Symbol
Genes (53): AMBRA1 ARSA ARSB ATF6 ATG10 ATG12 ATG16L2 ATG2A ATIC BAK1 BECN1 BNIP1 CAMKK2 CANX CAPN1 CAPNS1 CDKN1A CDKN1B CFLAR CHMP2B CTSD DLC1 EDEM1 EEF2K FADD FOXO3 GOPC HDAC6 HSPA8 HSPB8 ITGA3 ITGB1 ITGB4 KIF5B MAPK3 MLST8 MTOR MYC NBR1 NFKB1 PINK1 PRKAB1 RAB11A RB1 RB1CC1 RGS19 SERPINA1 SH3GLB1 SIRT1 TM9SF1 TSC1 TSC2 USP10
